Paper: PMC7807197
Gene lists read by software from the paper's tables and supplementary files (Rummagene). Names were converted to human gene symbols, whatever the organism studied; row order is not kept.

Column: ijmsv18p0861.nxml--Name
Caption: Table **1**  Primer sets for RT-PCRMMP-1MMP-3MMP-9MMP-13ADAMTS4ADAMTS5Type II collagenAggrecanActin
Genes (5): ADAMTS4, ADAMTS5, MMP13, MMP3, MMP9
